Gene lists read by software from the paper's tables and supplementary files (Rummagene). Names were converted to human gene symbols, whatever the organism studied; row order is not kept.

Genes (20): DDIT3, ZNF90, YBX3, GCLM, KRTCAP2, ESD, ATF3, PSMB3, BLVRB, SEC11C, HSPA5, CHCHD10, PLEKHO1, PSMB6, PSMB5, SYT4, UBB, CNBP, CRYAB, PSMD7
Column: 41467_2020_19575_MOESM6_ESM.xlsx-3-Normalized_expression_of_Cluster_1_marker_genes_averaged_by_cluster
Caption: Supplementary Data 3

Genes (25): HMG20B, TBC1D16, PRUNE2, PMEL, SLC1A4, BCAN, SGCD, SLC18B1, RPS4Y1, SAT1, ABCB5, ASPA, TYR, AKAP12, GCNT2, MFSD12, TYRP1, CA14, LGI3, P2RX7, MAL, OCA2, CABLES1, TNFRSF14, MLANA
Column: 41467_2020_19575_MOESM6_ESM.xlsx-4-Normalized_expression_of_Cluster_2_marker_genes_averaged_by_cluster
Caption: Supplementary Data 3

Genes (24): TUBA4A, FEZ1, LAMTOR2, HNRNPAB, SERBP1, SMAP1, HSPA1L, PCBP1, DNAJC19, CITED1, SLC25A4, EDARADD, HNRNPA3, H2AZ1, CNBP, ZNF90, TMPO, MT1M, CITED2, LSM12, UBE2Q1, NOP58, ELF2, HSPA4
Column: 41467_2020_19575_MOESM6_ESM.xlsx-5-Normalized_expression_of_Cluster_3_marker_genes_averaged_by_cluster
Caption: Supplementary Data 3

Genes (24): GREM1, GAS6, PLAU, HTRA1, TMEM204, CDCP1, COL1A2, FKBP5, SERPINE1, ANPEP, ABCC3, NNMT, SNED1, COL1A1, LTBP2, IGFBP2, CFH, COL8A1, SRGN, ATP8B1, TFPI, MEST, PDGFC, CHST15
Column: 41467_2020_19575_MOESM6_ESM.xlsx-6-Normalized_expression_of_Cluster_4_marker_genes_averaged_by_cluster
Caption: Supplementary Data 3

Genes (23): MDK, MYL9, ID1, MPZ, ACAN, FMN2, TUBB2B, RBP1, MDFI, MAMDC2, TPM2, IL13RA2, MLLT11, CAPS, HLA-DRA, TIMP3, MAGEC2, UCHL1, CFI, ID3, COL11A2, CSRP2, COL11A1
Column: 41467_2020_19575_MOESM6_ESM.xlsx-7-Normalized_expression_of_Cluster_5_marker_genes_averaged_by_cluster
Caption: Supplementary Data 3

Genes (24): RELL1, APOD, NUPR1, S100A1, SLC5A3, SULT1A1, TNFRSF19, TPBG, FABP7, LOXL3, NDRG1, NPW, CSGALNACT1, IGFBP3, TIMP1, GDF15, S100A4, IGFBP5, FRZB, PDLIM4, CTXND1, THBS2, SLC44A1, SERPINE2
Column: 41467_2020_19575_MOESM6_ESM.xlsx-8-Normalized_expression_of_Cluster_6_marker_genes_averaged_by_cluster
Caption: Supplementary Data 3

Genes (22): OGT, MET, THOC2, SRSF1, CPEB4, SF3B1, NDUFB9, HNRNPA2B1, SON, TIA1, ATP1A1, MEIS2, PURB, RPL27A, ATRX, TAF15, RBM39, FAM120A, ZBTB20, DDX5, PNN, CHSY3
Column: 41467_2020_19575_MOESM6_ESM.xlsx-9-Normalized_expression_of_Cluster_7_marker_genes_averaged_by_cluster
Caption: Supplementary Data 3

Genes (22): CEACAM1, DMKN, ISG20, TRPM1, FRMD4B, MBP, TF, KRT18, TPPP, ATP6V0D2, GYPC, MME, VGF, CDKN2A, KRT8, HMOX1, BIRC7, IGFBP6, PRR5, EMILIN2, LRRC61, PDCD6
Column: 41467_2020_19575_MOESM6_ESM.xlsx-10-Normalized_expression_of_Cluster_8_marker_genes_averaged_by_cluster
Caption: Supplementary Data 3

Genes (41): TPPP, TFPI, TAF15, IL13RA2, SF3B1, GREM1, IGFBP3, SGCD, CPEB4, LSM12, ID1, PSMD7, MME, COL1A1, KRT8, TRPM1, BLVRB, HMOX1, ATRX, MDFI, APOD, H2AZ1, AKAP12, EDARADD, ISG20, TYR, ID3, MT1M, HMG20B, UBB, TIMP1, CEACAM1, EMILIN2, TUBB2B, TIMP3, KRT18, TNFRSF14, DNAJC19, OCA2, GCNT2, CHSY3
Column: 41467_2020_19575_MOESM6_ESM.xlsx-11-Normalized_expression_of_library_N_marker_genes_averaged_by_library
Caption: Supplementary Data 3

Genes (45): OGT, MBP, RBM39, TF, CA14, COL11A1, SON, TYRP1, CTXND1, S100A4, YBX3, PNN, FRZB, IGFBP5, THOC2, NDUFB9, FAM120A, LTBP2, ABCB5, CNBP, THBS2, SERBP1, DMKN, S100A1, MET, TIA1, UCHL1, CSGALNACT1, MYL9, SULT1A1, MEST, ZNF90, HSPA1L, SEC11C, DDX5, MLANA, MPZ, SLC18B1, COL11A2, VGF, ABCC3, RELL1, CITED2, DDIT3, MEIS2
Column: 41467_2020_19575_MOESM6_ESM.xlsx-12-Normalized_expression_of_library_M15_marker_genes_averaged_by_library
Caption: Supplementary Data 3

Genes (48): MLLT11, PMEL, TNFRSF19, GAS6, TMPO, FRMD4B, CAPS, COL8A1, RPS4Y1, CDCP1, HNRNPA2B1, CDKN2A, SAT1, GCLM, HSPA4, TMEM204, PLEKHO1, PRR5, ATF3, TPM2, LRRC61, PDLIM4, HLA-DRA, ESD, RBP1, NDRG1, MAGEC2, PSMB6, PDGFC, GDF15, COL1A2, ATP6V0D2, BIRC7, UBE2Q1, PCBP1, SRSF1, IGFBP2, FEZ1, PRUNE2, MDK, BCAN, KRTCAP2, ANPEP, ASPA, CHCHD10, ELF2, SERPINE1, SERPINE2
Column: 41467_2020_19575_MOESM6_ESM.xlsx-13-Normalized_expression_of_library_M12_marker_genes_averaged_by_library
Caption: Supplementary Data 3

Genes (48): SLC5A3, RPL27A, SLC1A4, PLAU, HSPA5, MAL, MAMDC2, GYPC, ZBTB20, CFI, ACAN, IGFBP6, SLC44A1, PSMB3, SRGN, SYT4, CHST15, NNMT, TPBG, TUBA4A, NUPR1, ATP1A1, CSRP2, PDCD6, CFH, P2RX7, NOP58, TBC1D16, LGI3, FKBP5, CRYAB, LOXL3, HNRNPA3, SNED1, NPW, SLC25A4, CITED1, ATP8B1, HTRA1, FMN2, PURB, LAMTOR2, PSMB5, HNRNPAB, CABLES1, MFSD12, SMAP1, FABP7
Column: 41467_2020_19575_MOESM6_ESM.xlsx-14-Normalized_expression_of_library_M27_marker_genes_averaged_by_library
Caption: Supplementary Data 3

Genes (480): ARK2C, SAMD13, RCN3, CRIP3, GDPD1, GABBR1, ETNPPL, TMEM229B, SDC1, CHAD, MAPK15, TMEM144, MAGI2, CLMB, INTS6L, TUBA4A, NIM1K, RLN1, PTGIS, KLK8, ABRAXAS1, TRIM6-TRIM34, ANXA4, PIF1, SNCG, SCNN1D, LRATD2, PRR16, BTN3A1, LRRC75B, GRID2IP, SHISA2, CRABP2, PPM1J, HSD17B7, ATG16L2, CCDC74B, SLC26A4, ZSCAN23, AMN1, BAALC, ABCG1, ABCA2, EMP3, MEGF6, SLC13A3, CRYL1, SCUBE3, P2RX2, PILRA, TMEM141, KCTD19, PPIA, PPP1R35, SPINT2, ICAM4, GPC2, COL27A1, ICAM5, IKZF3, BTBD8, PCOLCE, PROCA1, IQSEC3, MSMO1, PLP1, SHANK2, CD8A, TMEM187, VCAN, VAMP8, PROCR, NMUR1, LMF1, PHACTR3, WNT11, SPOCD1, UGT3A2, TTLL3, COX6B2, ABCG2, S1PR1, FOXL1, KCNQ4, WNT8B, XKRX, ST8SIA4, SLC19A3, COLEC12, STON1-GTF2A1L, GVQW3, SLC16A7, LITAF, C1QL4, ITGB3, GSTM4, CORO2A, ST3GAL1, KREMEN2, LYPD6B, ABCG4, OLFML2A, TRIM73, ATP6V1B1, RENBP, TMEM100, NRBP2, ADRB2, CREB3L1, MYB, AK7, CLEC4F, PLEKHH2, EFHC1, PRSS12, BOLA1, IDI1, SLC2A4, KCNJ4, SLC7A3, LPL, SNTG2, TMEM25, LYPD3, SPINK2, PLA2G4A, SLC75A1, TMEM74, LOC730098, CHRD, SCART1, RHEBL1, PTX3, PLXNB1, LUM, TBX19, RASGRP2, FOXF1, DPP4, RCOR2, HES2, OTOG, PHLDB2, ABCB4, PLSCR3, SCD5, NDNF, ADAMTS1, SELENBP1, FKBP7, TMEM107, KCNJ3, CLDN7, SPACA6, SLC22A15, RIBC2, HES5, QPCTL, TMEM150C, HSD11B1L, TMEM120A, INSIG1, CSRNP3, HFM1, FSTL5, ROBO3, CFAP210, SYNPO, SPMIP8, PTGES, CMKLR2, TBX6, SRPX, KCNE2, CCDC110, GALNT3, SPARC, GLDN, JAK3, ZDHHC11B, SLC25A27, PABPC1L, FCGRT, TIA1, DNAJA3, CDH7, DEPP1, QRFPR, ZNF692, MPZL2, RBM43, SMTNL2, CCDC78, TSPAN2, GPM6A, IL15RA, ENPP3, ZIC3, C9orf72, RILP, L3MBTL1, MRC2, MPP7, ZBTB16, MSH5, BTN3A3, SLCO4C1, DAAM1, RAB30, ADRB1, METTL27, GJA1, NCALD, HOPX, PLD1, KLHL41, SOSTDC1, STARD4, DNM1, HAGHL, LYRM9, CCR10, SLC6A6, PTPRZ1, DBNDD2, PDE1A, GCNT2, FRY, SLC39A10, SERPINF1, ACBD4, CSMD3, BIRC3, ALS2CL, NPY1R, MAT1A, FAHD2B, GLRX, PRKAB2, TRIM66, IGFBPL1, ZNF83, DPM3, UGCG, SLC13A4, GOLGA8A, PLAU, NOXA1, NRN1, LAMA3, IFIT1, SDK2, ERLIN1, CRYBG2, APOC1, RDH12, NEK5, ENPP5, SECTM1, ELL3, RASSF4, SEMA3D, EML2, NOL4L, GIPR, SCRN2, TMT1A, PRRT4, SLC16A2, FAM131C, SAXO4, EGFL7, NEIL1, BSPRY, GCNT1, AMY2B, C8orf34, FEZ1, SEMA3F, KCNIP2, MYOM2, PCED1A, TMEM87B, TFPI, KYAT1, CORO6, CDK5RAP3, ITGA2B, EXOC1L, MMP11, SULT2B1, ADPRM, BPHL, CD70, COL2A1, CCDC74A, MISP3, HILPDA, SGCZ, SMIM43, STON1, LRRC17, CARD14, GLIS1, TMC6, NOXRED1, MPZ, RAB3D, CD37, GRAMD1C, LOC400499, ANO5, PCDH18, MRO, MYZAP, CLPSL2, TMEM255A, GDPD3, PAPSS2, PRELID2, KIFC2, NIPSNAP1, AGTR1, HSF4, MTLN, COL5A2, CTSO, SQOR, TMEM231, PVRIG, LMO3, GPNMB, SPOCK3, PLXDC1, GOLGA8B, BRINP3, TIMP3, CYP2S1, GALNT6, CEP126, FAM227A, DMKN, CCNO, MARCHF1, PGGHG, IFITM1, SEMA3A, MLC1, ACOT9, GALNT12, PGF, GLIS3, AMT, LAMB1, LDLRAD2, CRACR2B, C3, SNCB, SULF1, CHST9, TRERF1, PDGFRB, SOWAHD, IL12A, ASIC1, TSPO, DAPK2, PI15, SPAG4, CHST6, OVGP1, PPFIA4, CCDC61, PDGFA, DHDH, CACNB1, RIN2, SAXO5, GPRC5A, MTMR11, TTC39B, AHNAK, PILRB, EEF1AKMT3, BCHE, MATN3, RAB26, PKIB, CAPRIN2, PLAC1, FOXH1, MANBA, SPDYC, EFEMP2, GPR37, MPP3, CNTNAP1, PLA2G6, MAN2C1, COL13A1, DHCR7, OXGR1, RNF122, ALKAL1, STAB2, TMEM169, USP44, TAFAZZIN, ARHGEF6, NMRK1, CYP2E1, NRTN, MYT1, JAM2, CPT1B, FREM1, GRB14, ADAMTSL4, ULBP2, IFI30, RPL22L1, ZNF483, NFATC4, GJB2, RAMP2, HES7, LRP2, APOBEC3G, ARSA, ADAMTS6, RLN2, KLRK1, DDIT4L, DCST1, KLHL17, MST1R, GPR155, MYO15B, INSM1, TMCO6, ZC3H6, GPRIN3, GPAT3, KCND2, RPL3L, LRRC63, SDHAF4, MAP1LC3C, TRIM6, AMPD3, TRIM7, ZP3, S1PR5, STEAP2, A1BG, TMBIM1, STAT4, TMPRSS13, CFHR3, LPCAT4, IL6R, SEMA4A, ODAD1, MGAT3, CDH1, ROR2, HSPG2, AP1G2, SAPCD1, SEMA3E, MCOLN2, FBXO36, SNCAIP, VWDE, NPY5R, ATP1B2, FBXO24, CPT1C, RHPN1, SIDT1
Column: 41467_2020_19575_MOESM4_ESM.xlsx-Data_S1a-List_of_751_commonly_down-regulated_genes_Log2FC_-0_58_in_LV-shGLI1_and_LV-shSOX2_cells_FDR_0_1
Caption: Supplementary Data 1

Genes (478): FOXF1, AMY2B, NFATC4, PLAC1, SMTNL2, RCN3, C9orf72, ADPRM, CAPRIN2, TRIM6-TRIM34, PPP1R35, GLIS1, MYZAP, IFIT1, CCR10, ITGB3, SECTM1, PRSS12, GCNT1, GRAMD1C, QRFPR, NCALD, TUBA4A, FSTL5, FKBP7, ETNPPL, PLAU, PIF1, FBXO36, JAM2, CSRNP3, FEZ1, GLDN, TMEM107, BAALC, FCGRT, GIPR, RASSF4, SLC6A6, NPY5R, SLC75A1, RPL3L, STAB2, MYB, KREMEN2, DEPP1, TMC6, KCNQ4, NMRK1, ADAMTS6, STEAP2, SMIM43, PHACTR3, ITGA2B, SPDYC, CCDC61, NPEPL1, RAMP2, PILRB, SPAG4, SPINK2, PGF, APOC1, GALNT3, COX6B2, JAK3, TMEM229B, SCNN1D, S1PR1, SEMA3E, ADRB2, MTMR11, NRBP2, SLC2A4, DNAJA3, BIRC3, SHANK2, ATG16L2, RILP, HFM1, LUM, HSPG2, SEMA3D, RLN2, SLC16A2, COLEC12, CNTNAP1, CYP2E1, PDGFA, ZC3H6, CLPSL2, CRYBG2, KLK9, RAB30, FAHD2B, SDK2, PKIB, TMEM74, PCDH18, INTS6L, P2RX2, GSTM4, TTLL3, ABCG2, COL5A2, KYAT1, ANXA4, TFPI, ABCA2, RHEBL1, GPNMB, KLK8, DNM1, LRRC3, MSH5, SEMA3F, SLC22A15, STON1, SQOR, KLRK1, NIM1K, ATP6V1B1, PVRIG, MATN3, EGFL7, MAPK15, MRO, GDPD1, EFEMP2, LMF1, GLRX, SIDT1, SPMIP8, CTSO, PRKAB2, KCNIP2, ATP1B2, AHNAK, NOL4L, MANBA, BOLA1, FOXH1, PI15, ADAMTS1, GPR155, TMBIM1, NDNF, AK7, LYPD3, PLA2G6, MPZ, IQSEC3, PTGES, SLC39A10, OTOG, MYOM2, IL12A, ZNF816-ZNF321P, PLXNB1, CHST6, LRRC17, OLFML2A, METTL27, MAN2C1, GJB2, ICAM5, IGFBPL1, L3MBTL1, HOPX, ZNF692, PROCR, ALS2CL, DHDH, PTX3, TIMP3, MPZL2, SLC25A27, MST1R, KCND2, SPINT2, HSF4, CHRD, HSD17B7, PROCA1, NEIL1, AGTR1, CHST9, HAGHL, AMN1, NPY1R, PRRT4, DMKN, MPP7, LRRC75B, CARD14, NMUR1, ENPP3, CORO2A, GLIS3, CRACR2B, ARHGEF6, IL15RA, CLMB, CLEC4F, CD37, MGAT3, ROBO3, MAT1A, ARSA, SHISA2, ULBP2, KCTD19, BTN3A1, GPR37, INSM1, CCDC110, VAMP8, ST8SIA4, PPM1J, SLC13A4, DCST1, LPCAT4, ABCG4, AMPD3, CORO6, FAM227A, CRYL1, RLN1, SELENBP1, CRIP3, ZSCAN23, MMP11, CPT1C, KLRC4-KLRK1, ICAM4, SPOCD1, LITAF, ZNRF3, SYNPO, OXGR1, KIFC2, TMEM169, LPL, GPM6A, SEMA4A, A1BG, SOWAHD, TMCO6, EML2, SCD5, IFI30, TMEM231, CDH1, HILPDA, SNTG2, MEGF6, KLHL17, TRIM73, RBM43, CSMD3, CLDN7, TRERF1, MAGI2, ADAMTSL4, PABPC1L, BCHE, PPIA, PTGIS, HSD11B1L, AMT, C1QL4, IKZF3, FREM1, CPT1B, AP1G2, LRP2, TRIM6, SULF1, SCRN2, CD8A, HES7, TBX6, ACBD4, PHLDB2, APOBEC3G, PLD1, SNCG, GABBR1, ZBTB16, TMEM100, KCNJ4, SDC1, PCED1A, ASIC1, CYP2S1, CCDC78, PLP1, SLCO4C1, SERPINF1, KCNE2, BPHL, KCNJ3, SGCZ, MARCHF1, TMEM25, SAXO4, PDGFRB, EEF1AKMT3, TIA1, BTN3A3, SEMA3A, MYT1, PAPSS2, NOXA1, TMEM141, SLC7A3, LDLRAD2, VWDE, CEP126, TRIM66, ABCG1, ST3GAL1, SCUBE3, ZP3, LAMB1, DPP4, ABCB4, NRTN, EMP3, SAPCD1, TTC39B, ROR2, WNT8B, COL13A1, LYRM9, BRINP3, SNCAIP, DAAM1, FBXO24, FOXL1, GCNT2, GRB14, RAB26, RENBP, SAXO5, OVGP1, GPRC5A, ENPP5, CCNO, S1PR5, CDK5RAP3, FAM131C, ALKAL1, SDHAF4, RCOR2, LRATD2, CFAP210, TRIM7, SLC19A3, SOSTDC1, HES5, PRELID2, HES2, CACNB1, CREB3L1, PDE1A, ADRB1, RDH12, GPRIN3, TMEM144, NRN1, ZNF83, IL6R, TMEM150C, STON1-GTF2A1L, NOXRED1, SLC13A3, IFITM1, TMT1A, MTLN, PLXDC1, WNT11, C8orf34, CMKLR2, VCAN, MAP1LC3C, QPCTL, CDH7, DPM3, ZDHHC11B, BTBD8, ABRAXAS1, C3, CD70, COL27A1, LAMA3, TSPAN2, TMEM187, CRABP2, MRC2, LMO3, COL2A1, ZIC3, TBX19, MLC1, PLEKHH2, SNCB, BSPRY, CHAD, TMEM255A, PPFIA4, UGCG, IDI1, STARD4, SULT2B1, LRRC63, PILRA, GRID2IP, SPOCK3, UGT3A2, MCOLN2, GALNT6, ARK2C, TMEM120A, DBNDD2, SRPX, KLHL41, RPL22L1, RIBC2, PRR16, INSIG1, ELL3, PCOLCE, GOLGA8B, CCDC74B, RASGRP2, SPACA6, ODAD1, RNF122, DHCR7, SPARC, XKRX, LYPD6B, PGGHG, ERLIN1, GOLGA8A, EFHC1, USP44, ANO5, RHPN1, TMPRSS13, TMEM87B, ZNF483, MYO15B, SLC26A4, PLA2G4A, RAB3D, STAT4, DAPK2, RIN2, GPC2, SEPTIN1, GJA1, PTPRZ1, NIPSNAP1, MSMO1, CCDC74A, FRY, NEK5, GDPD3, CFHR3, SLC16A7, MPP3, TSPO, DDIT4L, ACOT9, SAMD13, GALNT12
Column: 41467_2020_19575_MOESM4_ESM.xlsx-Data_S1a-Unnamed_1
Caption: Supplementary Data 1

Genes (156): NPTXR, AMPH, TAGLN, ACTL8, SAP30L, ILDR2, PRR22, OLFM1, SCN3B, PGAM2, ISM1, ZNF776, SYT14, MTSS2, ZNF773, NLRP11, GABBR2, ZNF136, CCDC97, UNC13A, PHEX, BCLAF1, SLC6A17, EMILIN1, FOXD4, ANKRD1, ARL4C, PCBP3, ETS1, DLGAP3, ZNF780B, GNAO1, ZMYND11, MAGEB2, H2AC6, NMNAT2, CCN1, AMBN, HCN4, ZNF549, KCNC3, NOXO1, MSX2, FAM222A, TENT4B, EPHA10, BCAR1, TPH1, MBD3, SMAD7, DOHH, SAMD11, BEND3, RBFOX3, HOXA5, RNF145, H2AX, RBM14, AJM1, CDYL2, NPB, CRTAC1, SMAD6, KLF2, UTP20, CREBBP, NRBP1, ZIC5, ETV5, IFIT3, FLRT2, MEPCE, ZNF285, RBM19, STAG1, NCOA5, TMEM200C, KCNJ14, ZNF528, ANXA1, BRPF3, CAMK2B, TNIP2, ZBTB18, TUBB4B, ZNF551, HOXA6, CIMIP2A, UNKL, ZNF644, OSTN, AP5S1, RAI2, CBX6, RRS1, LANCL2, HOXA3, NAP1L2, MFAP4, ZNF772, FLNA, EPC2, WNT9A, GNA11, FOSB, RAB22A, ARMC5, TRMT61A, VASN, ASPRV1, ZFTA, HSPB8, CPLX2, H1-2, SNX19, HMOX1, TOR4A, TMEM179, ZNF503, ARHGAP45, ZNF777, DPH2, FAM89B, ZNF530, SETD1B, BMP2, SYDE1, SRSF6, SYN1, DHX37, BNIP2, PTAFR, CALCB, KEAP1, ZNF45, IGF2, WWC3, SMPD1, MASP2, FNDC1, CD44, NEXMIF, SLC35D1, CNN1, ZNF416, CCN2, WNT3A, RCBTB2, GNG13, DNAJA1, HSBP1L1, MLXIP, RAB3C, ZNF471, ZIK1, TSSK2
Column: 41467_2020_19575_MOESM4_ESM.xlsx-Data_S1b-List_of_230_commonly_up-regulated_genes_Log2FC_0_58_in_LV-shGLI1_and_LV-shSOX2_cells_FDR_0_1
Caption: Supplementary Data 1

Genes (157): IFIT3, PRR22, FOSB, BRPF3, NMNAT2, TUBB4B, MBD3, ARL4C, STAG1, LANCL2, HOXA3, BMP2, CD44, NOXO1, TSSK2, ZMYND11, ZNF136, ISM1, FAM89B, GNA11, ZNF471, IGF2, MAGEB2, ZNF644, ACTL8, H2AC6, MFAP4, RAI2, PHEX, HMOX1, TNIP2, UTP20, ETV5, UNC13A, EPHA10, SYDE1, BNIP2, HSBP1L1, PTAFR, ZIC5, AP5S1, CALCB, ZNF551, ZFTA, SAP30L, SMPD1, OSTN, SLC35D1, UNKL, EMILIN1, NEXMIF, RCBTB2, ZNF285, AMPH, MASP2, CDYL2, SETD1B, SYN1, BCAR1, GNG13, SLC6A17, TMEM179, GABBR2, AJM1, CRTAC1, ANKRD1, WNT9A, CAMK2B, OLFM1, SRSF6, ZNF229, ZNF772, KCNJ14, FNDC1, NLRP11, DPH2, RNF145, DLGAP3, HOXA6, ZIK1, NCOA5, PCBP3, PGAM2, RBM19, ANXA1, CCN1, HOXA5, RBM14, WNT3A, NPTXR, SNX19, ZNF549, HCN4, DNAJA1, ASPRV1, AMBN, NRBP1, CNN1, ETS1, EPC2, DOHH, FOXD4, ZNF530, SAMD11, ZNF416, ZNF777, GNAO1, SMAD7, BCLAF1, TMEM200C, TRMT61A, TOR4A, MLXIP, WWC3, BEND3, HSPB8, CBX6, RRS1, TPH1, KEAP1, MEPCE, SCN3B, CPLX2, NPB, TENT4B, CREBBP, FLNA, ZNF45, RAB22A, MSX2, CCN2, H1-2, NAP1L2, ZNF780B, TAGLN, SMAD6, VASN, KCNC3, ARMC5, ARHGAP45, ZNF528, CIMIP2A, ZNF773, CCDC97, ZNF776, FLRT2, FAM222A, RAB3C, KLF2, ZBTB18, DHX37, ILDR2, SYT14, H2AX, RBFOX3, MTSS2, ZNF503
Column: 41467_2020_19575_MOESM4_ESM.xlsx-Data_S1b-Unnamed_1
Caption: Supplementary Data 1

Genes (1077): NDUFS4, TECPR2, NAA38, ZBTB1, CYP39A1, CD47, NUDT2, MYC, HOOK1, RNF139, POM121, TM2D1, UBAP2, NOP9, FAM193A, LYRM1, FGFR4, NFIX, SPATA9, P4HA1, ZNF25, PNP, ZSCAN5A, TMEM106B, FHIT, FLII, PLEKHM2, CEP85L, PCDH7, ZCCHC14, MGST2, ZFP69B, TMEM14C, AVIL, CATSPER2, HSD17B8, IKZF4, ACE2, CCNB3, MAN1C1, AGA, FN3KRP, LSM4, ZNF449, SLC22A31, ABCA3, ROR1, NOVA2, ATP5MC1, PLGRKT, ZNF668, CA12, BOC, ADAM11, FOXK2, MBP, ATP2A1, RDH11, TRPV4, COMTD1, METTL25B, TCIM, MCOLN3, PDIK1L, RABEP2, SIGIRR, WNT10B, MSI2, MGAT4A, CTCF, ZNF324, DKK1, TIGD4, IFRD1, SYK, SAT1, SCHIP1, C5, MAP1S, VPS18, HIP1, H6PD, DEPTOR, ZNF350, RTN1, MMD, SLC30A8, LMBRD1, HOXB9, ZNF32, PLAGL2, COL25A1, MCUB, MON1A, C11orf71, STING1, PELI1, SPATA31H1, PRDM10, CHAF1A, WDR82, CD81, SUN1, BACH2, PCLAF, CDC14A, ARHGAP5, RPL21, UBR3, PORCN, TRABD2B, TENT5C, LAMTOR4, AEBP2, ZBTB43, FRMD3, POLR1A, KLHL26, FSTL1, TMBIM6, ANKUB1, ZNF233, EID2B, MPPED2, SNX6, YLPM1, DNPEP, GNB1, TNFRSF21, ART5, CITED1, CCDC9B, MCM6, NEUROG2, GGH, NDUFB5, GAB2, C1GALT1C1L, SCD, AMHR2, GAD1, TRPV2, TRIM41, BRF1, SSR3, YIF1A, SGPP2, ZNF404, S1PR2, TACC3, STEAP1, ZNF850, MAP4K4, RGS16, SNX10, ADGRG2, FUOM, NEBL, STEAP3, CCDC7, PRRT2, FPGT-TNNI3K, LIPA, SHCBP1, CEP128, ECEL1, DHRS3, ASAH1, KCTD21, ZNF790, NCAM2, MAP1A, STEAP1B, REEP1, ADCK5, INPP5K, PEX2, CUL3, SDHAF3, GPX1, PFN2, SHROOM2, RNF168, UCP2, RNF157, KHDC1, ARL2, PLIN4, TMEM267, SYT3, ZNF782, SECISBP2L, ATXN1L, TNFRSF10D, CNN2, ZNF280D, TASOR2, OGDHL, SYCP2L, MAPK1IP1L, LOX, UBASH3B, IAH1, SMCR8, CHODL, MCM5, HSPB1, SLC16A14, APOBEC3F, FAM3C, FAM151B, DDIT4, PARM1, SNN, TARS3, GCHFR, ANXA7, GALNTL6, NR3C1, GALNT8, HIPK1, UPF1, MAP6, CKMT1A, AP1S1, GLRB, COL12A1, KLHL32, LEAP2, TMEM171, BSG, PLAC8, EBAG9, DPY19L4, TRIM26, ANKRD61, CKMT1B, MEGF11, SEL1L3, SLC6A11, GNG10, RFX3, SFXN5, CRYZL1, LONRF1, ABHD14B, IVNS1ABP, LSMEM1, PRPS2, LRRC8B, DNALI1, LGI3, ZNF223, ANKRD29, MKRN1, RTL5, HDLBP, SETBP1, ARFGAP3, TNNI3K, TBX3, GLI1, RMDN2, CKLF, IGSF9, ZER1, NKX2-4, GPR27, LRP8, ASXL2, C17orf58, CYP1A1, MYCL, ASNS, UPF2, KIF1A, RMI1, HAPSTR2, AP1M2, PIP5K1C, GAPDHS, PLPP5, PLLP, RFX7, ZNF112, GFPT2, PBXIP1, ABCC2, SH2B3, MGST3, SLC40A1, SLITRK5, TMC5, ZNF14, CPNE8, TMEM33, SLC37A4, FIZ1, NES, SETD1A, LIG4, EOGT, KIT, PDIA2, HOXB6, CCNG2, RPS3A, METAP1, C17orf75, DDX42, MSC, MDFIC, RPP25L, PYURF, SCUBE1, MYH14, NUP50, NLRC4, WRNIP1, ZNF829, ZNF793, TIMP2, ZNF423, COXFA4, MYO5B, ZNF367, PAX1, VASP, GALNT18, EDEM1, HERC6, TMTC4, SLC11A2, LGALS3BP, SYT2, NSF, SF3A1, ENG, IBA57, HTR7, TMEM205, ETV2, TIGD1, NTPCR, TSPAN18, ST3GAL5, CTBS, ANK1, NOL4, GDF6, BEST1, SLC22A4, PARP8, EGFR, ANKRD7, SAFB, S100A13, DHPS, VDAC1, NUDT19, ACCS, TMEM108, MIDEAS, NIT2, TMSB10, MAN1A1, HIF1A, MLXIPL, RC3H1, MSS51, ESS2, LSM2, CD2AP, PDLIM3, TMEM80, SUPT5H, SPRYD4, CNOT3, SAMD15, LAPTM4B, SCAF1, ZNF225, POLR2G, CHADL, NSD1, NPDC1, ARID1A, ZNF304, SLC15A3, PAQR9, SETD2, KLC1, CERKL, DCP1B, SGCE, HHIP, BEND6, FOXI3, REXO5, GAB3, ARHGEF11, PCDH19, MRTFB, CLCN5, CHRDL1, LAMP3, PFDN4, LYPD6, CAMK2D, NQO1, ISG20, BRD1, RPS5, RPS27A, MIB2, RCC2, TBXAS1, PLPBP, BMS1, WASHC2C, PRORP, ELP4, HSPA1L, TNFAIP8, COLGALT2, KMT5A, MTOR, KIF4A, C4orf33, ARSG, ZNF816-ZNF321P, MYD88, IL23A, DYNC1H1, FASN, PRMT3, CDH8, RGS17, CXXC4, TSC22D3, SURF6, ELFN2, RANGAP1, ALDH3A1, TMEM126B, COMMD3, DLL4, RCAN2, SYTL1, NOS2, CCDC167, GCLC, POLI, SLCO4A1, PRDM5, TUG1, B9D1, MMP14, ZNF155, PSMD10, MPP1, CLYBL, SHISAL2B, BMP8A, CLEC16A, DUSP4, CNNM1, YTHDF3, SULF2, CDC50A, VWA5A, TCTN1, ZNF787, PSPH, SOX15, KLHL21, ARNT2, BLOC1S1, RUSC1, DIPK1A, RSL24D1, RAB11FIP3, IZUMO4, HEXIM1, ADORA2A, GLA, METRNL, PLEKHG4B, PTDSS1, E2F5, BSCL2, SLC27A2, EIF4EBP1, KLRG2, LMNB2, RTN4RL1, CELF4, SLC2A13, NACC1, OSTC, GSTO1, LPAR3, PCDH17, LRRC75A, GUCY1A2, SCAF8, CNTNAP3, EPHB3, EGLN2, TACC1, HES6, ATF3, FAM53C, GPRASP2, DNAJC25, HTRA3, OXLD1, DDR2, SNX17, NR2F1, CCDC102A, NDUFA7, NKAP, B4GALT6, RPL39, WIZ, CXCR4, RPS29, CD9, SACK1H, SYNGR1, LIAT1, RCOR1, CLGN, KCNJ11, ZNF79, CLDN1, IMMP2L, NEK8, CTDP1, DNAJC4, CA2, PMF1-BGLAP, BICC1, LARGE2, THUMPD1, ACVRL1, TMEM250, SEMA3C, APC2, KDM4D, NPIPB15, SH2D2A, CBLB, FNDC8, LRRC8A, C10orf95, ENO4, FOXB1, WASHC2A, POLR3G, RPRD2, CBLN3, FPGT, FAM168B, CAV3, MFSD2B, IQCE, PITHD1, PMF1, UPP1, BPTF, RSPH14, GPR50, SMG5, TRIM4, MLH3, TRAFD1, DMPK, RPA3, PPT1, TYSND1, MOB3B, ST6GAL1, SAFB2, TULP4, WNK1, GLB1L2, FSD2, STX16, NRDE2, WIPF3, RPS6, C4orf46, PAFAH1B1, CNKSR1, CBR3, HSD17B11, PCMTD2, LCN15, RBMXL1, SYNM, SBSPON, ZNF506, ASS1, CTH, DNAJC25-GNG10, ADHFE1, ARFGEF2, EDNRA, LEPR, TEAD2, ZNF24, LRIF1, SMIM19, SNRPG, BAZ1A, ARMCX2, IFI27L1, SLC29A2, ERMARD, COX6A1, RAB39B, PRR15, ARRDC4, SLC45A4, ATP8A1, MTF1, ZNF134, SMCHD1, PSAT1, RET, SUMF2, TMEM42, IFITM10, GALNT16, LYPD1, DUSP9, PNMT, PDE1B, BHLHE40, DNAJC5, POLR1D, RPL9, CARMIL1, ADM2, NEB, FRS2, SELENOM, ZNF699, CAPN15, PNMA3, DAPK1, BATF3, PHRF1, FASTKD5, VEGFA, ATN1, GALNT7, GBF1, UNG, NDUFA11, CEL, RSPO1, SPATA1, SOX21, DDX6, SPHK2, ERH, HOXA7, PPARD, RPS16, CIAO1, LURAP1L, SHISA8, SLC24A4, MCL1, AFF4, STX11, EIF4G1, CIMAP3, PAQR5, NPNT, ADAT2, SNRK, DIPK2A, BTG2, TET3, NAA30, SLC39A9, EFNA4-EFNA3, CSRP1, TSHZ1, SEC23A, XPNPEP3, APBA1, RNF144A, ZNF277, IGSF11, NUP62CL, RSRP1, MMP16, LSM14B, HYKK, MCM3, JAG2, RGS10, ZNF608, ZNF146, OLIG2, RRP1B, TMEM266, TMEM218, SNAI1, CERS4, DERL3, HOXA4, PECR, PLCXD2, CEMIP2, EPHA5, EFR3A, IMPA2, PRDX4, SKA2, SLC35G2, FAM174B, ADAMTS2, SYCP3, PEG10, PRDM8, FNDC4, HECTD3, BRMS1L, LAMA1, LRP4, SYTL5, LOXL4, S100A4, GPAT4, PIGY, GPATCH4, PHLDA2, IDI2, IGFBP2, AREL1, HCN3, TOP6BL, EFNA3, PIK3IP1, KCNK13, GYPC, SLC12A8, ILRUN, TCF24, OST4, RFESD, TJP1, MRPL48, RGS20, MIP, RPS18, TRIM45, ELOVL6, ALG5, PRPS1, KAT6B, FBXL19, STXBP5, TAS2R5, ATP5MF, ALDH1L2, SRCAP, NTN4, NCDN, EP300, ATP7A, PRPF6, RSPH4A, POLR2A, ZNF283, PPA2, TLE4, DAPK3, CFAP300, GSKIP, MLLT1, NAXE, REXO1, COL26A1, WDR1, ADAMTS20, TNC, MYH9, ZNF407, CHST15, SP4, ZNF419, TRPC3, PURA, MFN2, CKLF-CMTM1, ULK1, HPD, NPTX1, C8orf48, FOXC1, SSR4, NDUFAF5, ZNF316, SFRP5, CR2, SLC4A4, CPPED1, NR0B1, RBM44, UBE2B, UBE2O, HECTD1, CD58, TAF1, FBXO33, DGAT2, ZNF132, PYCR1, PON2, GDF9, THRB, HTRA1, CLIP4, PHAX, RPRML, MAPK7, PPM1F, RBX1, GHR, PTPN21, NR2F2, COX11, CD207, ATRAID, NCAM1, TCEAL3, TMEM74B, ZNF480, PITPNC1, RPS21, VPS26C, TMEM229A, TMEM256, HOXA11, NR1H2, SHISA3, SUPT6H, B4GALT5, SLC12A5, HADH, CALCOCO1, PIAS4, ZDHHC23, ATP5PO, SRI, ZBTB4, ABRACL, HOXB5, ARL13B, NLRC5, FTH1, CLCN4, CDK12, MKNK2, TSLIG3B, POU5F1, SMG6, ZFAT, DIDO1, CPVL, TMEM158, PRDM11, H1-3, EPHB1, CYB5A, CMC2, BAZ2A, ZNF227, DLEU7, SESN1, STKLD1, TLE6, CHSY3, BRPF1, PATZ1, UMAD1, XPR1, ERMP1, MAML1, SAMD5, TMUB2, SPATA17, VLDLR, MYO3A, SAMD9, ZNF597, ERI1, GLTP, SH3BP5L, CIC, DPYD, GNAZ, TRIM28, PREX1, HSF2BP, ZNF707, BMP5, UFSP1, LIMS1, UQCC2, TMEM37, NOTUM, DPY19L1, GAL, CYP27C1, SNPH, NT5M, GPR162, SPA17, NFKB1, EPHA2, NOL6, RPS13, CDH23, CAMKV, PAQR8, COX7A2, BROX, MCEE, SLC43A1, ZMAT3, ZNF627, ZNF701, APLN, SOBP, ORMDL3, CKS2, SLC66A3, PTBP2, PIR, CLIC4, ITGB4, ZNF512B, GTSE1, MGRN1, BBS4, OSGEPL1, SH3D19, EXOC3L1, STX8, PAN2, SNRPD2, TCTN3, FKBP1B, PLXNA2, CKS1B, HSD17B12, CIDEB, ZFP41, MAFB, FOXN4, HIC2, GPC6, LRP12, NKX3-1, GRIK4, MRPL13, FUBP3, TFB1M, DPP7, FUT5, GINS1, FZR1, MDK, ELOA, ZC3H4, SIAE, TMEM126A, ARHGEF18, PGBD4, COX7B, HES4, SLC38A6, DLG5, CNIH4, PHLPP2, GPX8, C19orf73, YWHAQ, DNAJB2, CMYA5, IRAK4, NT5C1B, PCK2, MESP1, PPP1R14A, ISM2, CCNB1IP1, RNF6, DYNC1LI2, ITGAV, NCAPD2, ADA, PITX3, PPP1R1A, TMEM258, TRDMT1, KCTD12, STK31, MDP1, EDC4, SAMD4B, FOXM1, AKAP8, C19orf81, CATSPER3, CNPY1, HLX, PINK1, RPS14, SPEN, KIF5B, PLEKHM1, JMY, KAT6A, LRFN3, RASGEF1B, MMP15, ZNF235, PLCL1, GPR39, SPTSSA, RNF121, EAPP, HPGD, PSMB9, SKI, HCFC1, DPH6, UBE2T, KDM2A, TMEM138, C5orf63, TNFSF9, SSBP2, VEGFC, DRAM2, IGDCC4, ZNF211, PPP4R3A, KLHL15, TIGD3, CELF2, SLFNL1, PRR5L, LYPLA1, SLC33A2, LYG1, ATP8B4, PBK, QNG1, NIPSNAP3B, ARRDC3, TNRC6A, ACYP1, RPS7, MAK, NPM3, TEX30, PPRC1
Column: 41467_2020_19575_MOESM4_ESM.xlsx-Data_S1c-List_of_1682_genes_differentially_regulated_by_GLI1_FDR_0_1
Caption: Supplementary Data 1

Paper: PMC7673140 (part 1 of 3)
